Source: Rummagene, which extracts columns of genes from supplementary tables. Genes are given as human symbols even where the study used another organism, and not in the table's order.

Genes (76): AFG3L2, AHNAK, ALDH2, AP2A1, AP2B1, AP3B2, ARHGAP26, C3, CAPZA2, CCT2, CCT3, CCT4, CCT5, CCT6A, CCT7, CCT8, CTSD, DNM1, DNM3, DOCK1, DYNC1H1, DYNC1I1, DYNC1LI1, DYNC1LI2, DYNLRB1, ECPAS, EEF1A2, EZR, FARSB, FAT2, GDI1, GFAP, GLO1, GRID2, GSN, HK1, HNRNPD, HNRNPK, HSP90AA1, HSPA1B, HSPD1, ITPR1, ITSN1, KRT9, MACF1, MAP1B, MDH2, MPP1, NCKAP1, NOVA1, NSF, PABPC1, PHB2, PIK3C3, PLEC, PRDX1, PRDX3, PSMD13, PTPRZ1, RBMX, RDX, RPLP2, SFPQ, SGIP1, SPTAN1, SPTBN1, SPTBN2, STXBP1, SYN1, SYN2, SYNE1, TCP1, TPI1, TUBB2A, VCAN, VCL
Column: 12311_2025_Article_1880.nxml-Table_2-Adults

Genes (45): ACADVL, ACAT1, ANK1, AP2A1, AP2B1, API5, ARHGAP26, CAPZA2, CCT2, CCT3, CCT4, CCT5, CCT6A, CCT7, CCT8, CS, DDX1, DDX17, DIP2B, DOCK1, DYNC1H1, DYNC1I1, DYNC1LI1, DYNC1LI2, DYNLRB1, ECPAS, EEF1A2, EIF3L, FARSB, HNRNPD, HNRNPK, IGLON5, INPP5A, ITPR1, IVD, JUP, KRT9, NCKAP1, NOVA1, NUCLEOLIN, PABPC1, PIK3C3, PRKDC, PSMD13, PSPC1
Column: 12311_2025_1880_MOESM1_ESM.pdf-1-Gene_name

Genes (15): PTPRZ1, RBMX, RPLP0, RPLP2, RTRAF, SEPTIN3, SEPTIN6, SFPQ, SPTAN1, SPTBN2, SYNE1, SYT1, TCP1, UBASH3B, XRCC5
Column: 12311_2025_1880_MOESM1_ESM.pdf-2-Gene_name

Genes (28): AHNAK, ALDH1L1, ALDH2, ALDH7A1, ANXA5, C3, DPYSL3, ENO1, EZR, GDI1, GFAP, GLO1, GSN, HADHA, HSPA1B, HSPD1, MACROH2A1, NNT, NPEPPS, PEPD, PHB2, PLEC, PRDX1, PSAT1, RDX, SERPINA1, TPI1, VCL
Column: 12311_2025_1880_MOESM1_ESM.pdf-3-Gene_name

Genes (40): AFG3L2, ANK2, AP3B2, CEP76, DNM1, DNM3, DYNC1H1, EEF1A2, FARSB, FAT2, GRID2, HK1, HSP90AA1, ITSN1, KRAS, LRRC40, MACF1, MAP1B, MDH2, MPP1, NSF, PSPC1, SEPTIN11, SEPTIN3, SEPTIN4, SEPTIN5, SEPTIN6, SEPTIN9, SGIP1, SPTBN1, STXBP1, SYN1, SYN2, SYNE1, TAGLN3, TUBB2A, TUBB3, WDR1, XRCC5, XRCC6
Column: 12311_2025_1880_MOESM1_ESM.pdf-4-Gene_name

Genes (29): ALB, ANXA2, ARG1, CSTA, CTSD, DSG1, DSP, ENO1, GGCT, JUP, KRT1, KRT10, KRT14, KRT16, KRT17, KRT2, KRT5, KRT6A, KRT6B, KRT77, KRT78, KRT80, KRT9, MBP, PKM, PRDX3, SERPINB3, VCAN, VCL
Column: 12311_2025_1880_MOESM1_ESM.pdf-5-Gene_name

Genes (40): A1BG, A2M, A2ML1, AAK1, AAMP, AARS1, AARS2, AARSD1, AASS, ABAT, ABCA2, ABCA7, ABCA8, ABCB6, ABCB7, ABCB8, ABCD2, ABCD3, ABCE1, ABCF1, ABCF2, ABCF3, ABHD10, ABHD11, ABHD14B, ABHD6, ABI1, ABI2, ABLIM1, ABR, ACAA1, ACAA2, ACACA, ACAD8, ACADM, ACADS, ACAP2, ACAT2, ACBD5, ACLY
Column: 12311_2025_1880_MOESM1_ESM.pdf-145-Gene_name

Genes (44): ACO1, ACO2, ACOT11, ACOT13, ACOT7, ACOT9, ACOX1, ACSBG1, ACSF2, ACSL1, ACSL3, ACSL4, ACSL6, ACSM5, ACSS1, ACSS2, ACSS3, ACTB, ACTBL2, ACTG1, ACTN4, ACTR10, ACTR1A, ACTR1B, ACTR2, ACTR3, ACTR3B, ADAM10, ADAM11, ADAM22, ADAP1, ADD1, ADD2, ADD3, ADGRG1, ADGRL3, ADH5, ADPRS, AFDN, AFG1L, AFG3L2, AFTPH, AGAP1, AGAP2
Column: 12311_2025_1880_MOESM1_ESM.pdf-146-Gene_name

Genes (44): AGAP3, AGFG1, AGK, AGL, AGPAT3, AGPAT4, AGPS, AHCY, AHCYL1, AHCYL2, AHNAK2, AHSA1, AIDA, AIF1L, AIFM3, AIMP2, AK1, AK3, AK4, AK5, AKAP12, AKAP9, AKR1A1, AKR1B1, AKR1C1, AKR7A2, AKT1, ALAD, ALB, ALDH18A1, ALDH1A1, ALDH1B1, ALDH3A2, ALDH4A1, ALDH5A1, ALDH6A1, ALDH8A1, ALDH9A1, ALDOA, ALDOC, ALS2, AMER2, AMOT, AMPH
Column: 12311_2025_1880_MOESM1_ESM.pdf-147-Gene_name

Genes (44): AMT, AMY1B, ANK2, ANK3, ANKFY1, ANKMY2, ANKRD29, ANKRD44, ANKS1B, ANLN, ANP32A, ANXA1, ANXA11, ANXA2, ANXA6, ANXA7, AP1B1, AP1G1, AP1M1, AP1S2, AP2A2, AP2M1, AP2S1, AP3B1, AP3B2, AP3D1, AP3M2, AP4S1, APBA2, APBB1, APC, APEH, APEX1, APMAP, APOA1, APOB, APOD, APOE, APOOL, APPL1, APPL2, APRT, ARCN1, ARF3
Column: 12311_2025_1880_MOESM1_ESM.pdf-148-Gene_name

Genes (44): ARF4, ARF6, ARFGAP1, ARFGEF1, ARFGEF2, ARFGEF3, ARG1, ARHGAP1, ARHGAP12, ARHGAP17, ARHGAP21, ARHGAP35, ARHGAP44, ARHGAP5, ARHGEF1, ARHGEF10L, ARHGEF11, ARHGEF12, ARHGEF17, ARHGEF2, ARHGEF3, ARHGEF33, ARHGEF6, ARHGEF7, ARID3B, ARL1, ARL2, ARL3, ARL6, ARL8A, ARMC1, ARMC10, ARMC6, ARMC8, ARPC1A, ARPC2, ARPC4, ARPC5, ARPC5L, ARRB1, ARVCF, ASAH1, ASAP1, DCPH1
Column: 12311_2025_1880_MOESM1_ESM.pdf-149-Gene_name

Genes (44): ASAP2, ASCC3, ASNS, ASPH, ASRGL1, ASS1, ATAD1, ATAD3A, ATAT1, ATG16L1, ATG2B, ATG3, ATG4C, ATG9A, ATIC, ATL1, ATP1A1, ATP1A2, ATP1A3, ATP1B1, ATP2A2, ATP2A3, ATP2B1, ATP2B2, ATP2B3, ATP5F1A, ATP5F1B, ATP5F1C, ATP5F1D, ATP5F1E, ATP5IF1, ATP5MC1, ATP5ME, ATP5MF, ATP5MJ, ATP5PB, ATP5PD, ATP5PF, ATP5PO, ATP6AP1, ATP6AP2, ATP6V0A1, ATP6V0D1, GET3
Column: 12311_2025_1880_MOESM1_ESM.pdf-150-Gene_name

Genes (43): ATP6V1A, ATP6V1B2, ATP6V1C1, ATP6V1D, ATP6V1E1, ATP6V1H, ATP8A1, ATP9A, ATPAF1, ATXN10, ATXN2L, AUH, AZGP1, BABAM1, BAG6, BAIAP2, BASP1, BBOX1, BBS2, BBS9, BCAN, BCAP29, BCAP31, BCAR1, BCAS1, BCAS3, BCCIP, BCR, BDH2, BECN1, BIN1, BLMH, BLVRA, BLVRB, BNIP1, BOLA2, BPIFA2, BPIFB1, BRAF, BRK1, BRPF3, BRSK1, BSN
Column: 12311_2025_1880_MOESM1_ESM.pdf-151-Gene_name

Genes (43): BKGD, BTBD17, BTN3A2, BUB3, BZW1, C2CD2L, C2CD5, C2orf81, C4A, CA1, CA10, CA2, CA4, CA8, CAB39, CAB39L, CACNA1A, CACNA2D1, CACNB1, CACNB2, CACNB3, CACNB4, CACNG2, CACYBP, CAD, CADPS, CADPS2, CALB1, CALB2, CALML5, CALR, CAMK1, CAMK1D, CAMK2A, CAMK2B, CAMK2D, CAMK2G, CAMK4, CAMKK2, CAMSAP1, CAMSAP2, CAND1, CAND2
Column: 12311_2025_1880_MOESM1_ESM.pdf-152-Gene_name

Genes (44): CANX, CAP1, CAP2, CAPG, CAPN1, CAPN2, CAPN5, CAPNS1, CAPRIN1, CAPZA1, CAPZB, CARD16, CARM1, CARMIL1, CARNS1, CARS1, CASK, CASKIN1, CASP14, CASQ2, CAST, CASTOR2, CAT, CAVIN2, CBLN1, CBLN3, CBR1, CBR3, CBR4, CCAR1, CCAR2, CCDC127, CCDC183, CCDC22, CCDC6, CCDC91, CCDC93, CCZ1B, CD2AP, CD47, CD59, CD9, CDC34, DRC2
Column: 12311_2025_1880_MOESM1_ESM.pdf-153-Gene_name

Genes (44): CDC37, CDC42, CDC42BPA, CDC42BPB, CDC42EP4, CDH15, CDH2, CDK16, CDK18, CDK5, CDK5RAP3, CDSN, CELF1, CELF2, CELF5, CEMIP2, CEND1, CENPE, CEP170, CEP76, CEPT1, CETN2, CFL1, CFL2, CGGBP1, CHCHD3, CHDH, CHID1, CHL1, CHM, CHMP1A, CHMP1B, CHMP2A, CHMP2B, CHMP4B, CHMP5, CHN2, CHORDC1, CHP1, CIAPIN1, CISD2, CIT, CKAP4, CKAP5
Column: 12311_2025_1880_MOESM1_ESM.pdf-154-Gene_name

Genes (44): CKB, CKMT1A, CLASP1, CLASP2, CLCN4, CLCN7, CLDN11, CLDND1, CLEC16A, CLIC4, CLIP1, CLIP2, CLMN, CLSTN1, CLTA, CLTB, CLTC, CLU, CLVS2, CMAS, CMBL, CMC1, CMPK1, CNDP2, CNN1, CNN3, CNNM2, CNNM4, CNOT1, CNOT2, CNOT3, CNOT9, CNP, CNRIP1, CNTFR, CNTN1, CNTN2, CNTNAP1, CNTNAP2, COA7, COG2, COG3, COG5, COG6
Column: 12311_2025_1880_MOESM1_ESM.pdf-155-Gene_name

Genes (44): COL1A2, COL6A3, COL9A1, COLGALT2, COMMD5, COMMD7, COMT, COPA, COPB1, COPB2, COPG1, COPG2, COPS2, COPS3, COPS5, COPS6, COPS7A, COQ8A, COQ9, CORO1A, CORO1B, CORO1C, CORO2A, CORO2B, CORO7, COTL1, COX4I1, COX5A, COX5B, COX6B1, COX6C, COX7A2, COX7A2L, COX7C, CPA4, CPE, CPLX1, CPLX2, CPLX4, CPM, CPNE3, CPNE6, CPO, CPSF6
Column: 12311_2025_1880_MOESM1_ESM.pdf-156-Gene_name

Genes (43): CPSF7, CPT1A, CPT2, CRAT, CRELD1, CRIP2, CRKL, CRMP1, CRTC1, CRYAB, CRYL1, CRYM, CRYZ, CSDC2, CSDE1, CSE1L, CSK, CSN1S1, CSN2, CSNK1A1, CSNK2B, CSRP1, CST3, CST6, CSTA, CSTB, CSTF3, CT45A2, CTBP1, CTH, CTIF, CTNNA1, CTNNA2, CTNNA3, CTNNB1, CTPS1, CTSB, CTSD, CTSH, CTSV, CTTN, CTTNBP2, CUL1
Column: 12311_2025_1880_MOESM1_ESM.pdf-157-Gene_name

Genes (44): CUL2, CUL3, CUL4B, CUL5, CUX1, CYB5R1, CYB5R3, CYC1, CYCS, CYFIP1, CYFIP2, CYTH2, DAAM1, DAAM2, DAB2IP, DAGLA, DAP3, DAPK3, DARS1, DBN1, DBT, DCD, DCLK1, DCLK2, DCLRE1A, DCTN1, DCTN2, DCTN3, DCTN4, DCTN5, DCUN1D3, DCXR, DDAH1, DDAH2, DDB1, DDOST, DDT, DDX18, DDX19B, DDX23, DDX39A, DDX39B, DDX3X, DDX5
Column: 12311_2025_1880_MOESM1_ESM.pdf-158-Gene_name

Genes (44): DDX6, DECR1, DECR2, DEK, DENND5B, DENR, DESI1, DFFA, DGKH, DGKZ, DHRS11, DHRS4, DHX15, DHX16, DHX29, DHX9, DIAPH1, DIP2C, DIRAS1, DIRAS2, DIS3L2, DLAT, DLD, DLG1, DLG2, DLG3, DLG4, DLGAP1, DLGAP3, DLGAP4, DLST, DMAC2L, DMD, DMKN, DMTN, DMXL1, DMXL2, DNAJA1, DNAJA3, DNAJA4, DNAJB1, DNAJB4, DNAJC11, DNAJC12
Column: 12311_2025_1880_MOESM1_ESM.pdf-159-Gene_name

Genes (43): DNAJC13, DNAJC19, DNAJC3, DNAJC6, DNAJC8, DNM1, DNM1L, DNM2, DNM3, DNPEP, DOCK10, DOCK3, DOCK5, DOCK7, DOCK9, DPP6, DPP9, DPYSL2, DPYSL4, DPYSL5, DRAP1, DRG1, DRG2, DROSHA, DSC2, DSC3, DSG1, DSP, DST, DSTN, DTD2, DTNA, DTX3, DUSP3, DVL1, DYM, DYNC1I2, DYNC2H1, DYNLL2, DYRK1A, DYSF, ECH1, ECHDC1
Column: 12311_2025_1880_MOESM1_ESM.pdf-160-Gene_name

Genes (44): ECHDC2, ECHS1, ECI2, EDC4, EDF1, EDIL3, EEA1, EEF1A1, EEF1B2, EEF1D, EEF1G, EEF2, EEFSEC, EEPD1, EFHD1, EFL1, EFR3A, EFR3B, EGFR, EGLN1, EHD1, EHD2, EHD3, EHD4, EIF2A, EIF2AK2, EIF2S1, EIF2S2, EIF2S3, EIF3A, EIF3CL, EIF3E, EIF3F, EIF3H, EIF3I, EIF3J, EIF3K, EIF4A1, EIF4A3, EIF4G1, EIF4G2, EIF4G3, EIF5A, EIPR1
Column: 12311_2025_1880_MOESM1_ESM.pdf-161-Gene_name

Genes (44): ELAVL1, ELAVL2, ELAVL3, ELOB, ELOC, ELP1, ELP2, ELP3, EMC1, EML2, EML4, ENO2, ENO3, ENOPH1, ENPP6, ENSA, EPB41, EPB41L1, EPB41L2, EPB41L3, EPDR1, EPHX1, EPM2A, EPN2, EPPK1, EPRS1, EPS15, EPS15L1, EPS8L2, ERBIN, ERC1, ERC2, ERGIC1, ERH, ERLIN2, ERMN, ERMP1, ERP29, ERP44, ESD, ESYT2, ETF1, ETFA, ETFB
Column: 12311_2025_1880_MOESM1_ESM.pdf-162-Gene_name

Genes (44): DENND10, ETFDH, EXOC1, EXOC2, EXOC3, EXOC4, EXOC5, EXOC6, EXOC6B, EXOC7, EXOC8, F13A1, FABP3, FABP5, FABP7, FADS6, FAHD1, FAHD2A, FAM131B, FAM13A, FAM169A, FAM171B, FAM177A1, FAM81A, FAR1, FARP1, FARSA, FASN, FAT1, FAT2, FAU, FBL, FBXO41, FCHO2, FDX1, FDXR, FECH, FERMT2, FGA, FGF1, HYCC2, NIBAN2, TIMCC, TSLIG3B
Column: 12311_2025_1880_MOESM1_ESM.pdf-163-Gene_name

Genes (44): FGF12, FGF13, FGG, FH, FHL1, FIBP, FKBP15, FKBP3, FKBP4, FKBP8, FLG2, FLNA, FLNB, FLNC, FLOT1, FLOT2, FLYWCH2, FMN2, FMNL2, FMR1, FN3K, FNBP1, FNTB, FOCAD, FRY, FSCN1, FSD1, FSD1L, FTH1, FTL, FTO, FUNDC2, FUS, FXR1, GABARAPL2, GABBR1, GABBR2, GABRA1, GABRA6, GABRB2, GABRG2, GAD1, GAK, GALK1
Column: 12311_2025_1880_MOESM1_ESM.pdf-164-Gene_name

Genes (41): GANAB, GAP43, GAPDH, GAPVD1, GAREM1, GART, GATB, GATD1, GBA1, GBE1, GBF1, GCDH, GCLC, GCLM, GCN1, GDI2, GDPD3, GEMIN5, GET4, GFM1, GGA1, GGCT, GGH, GGT7, GID8, GIGYF2, GIPC1, GIT1, GIT2, GJA1, GK, GKAP1, GLB1L3, GLG1, GLIPR2, GLOD4, GLRX, GLRX3, GLS, GLUD1, GLUL
Column: 12311_2025_1880_MOESM1_ESM.pdf-165-Gene_name

Genes (44): GM2A, GMFB, GMPPA, GMPS, GNA11, GNAI1, GNAI2, GNAO1, GNAQ, GNAS, GNAZ, GNB1, GNB5, GNE, GNG12, GNG7, GNL1, GNPDA1, GOLGA2, GOLGA3, GOLGA4, GOPC, GORASP2, GOT1, GOT2, GPD1, GPD1L, GPHN, GPI, GPM6A, GPNMB, GPR158, GPR180, GPRC5B, GPRIN1, GPRIN3, GPS1, GPSM1, GPX4, GRB2, GRHPR, GRIA1, GRIA2, GRIA3
Column: 12311_2025_1880_MOESM1_ESM.pdf-166-Gene_name

Genes (42): GRIA4, GRID2, GRID2IP, GRIN1, GRIPAP1, GRK2, GRK5, GRM1, GRM2, GRM4, GRPEL1, GSDMA, GSK3B, GSPT1, GSPT2, GSR, GSS, GSTA4, GSTM2, GSTM3, GSTM5, GSTO1, GSTP1, GSTT2B, GTF2F2, GTF2I, GTPBP1, GTPBP10, GUCY1A1, GUCY1B1, GUF1, GUK1, GYG1, GYS1, H1-0, H1-10, H2AX, H2AZ2, H3-3A, HACD3, HADH, MACROH2A2
Column: 12311_2025_1880_MOESM1_ESM.pdf-167-Gene_name

Genes (44): H1-2, H1-3, H1-4, H1-5, H2AC20, H2BC18, H2BC21, H4C1, HADHB, HAGH, HAL, HAPLN1, HAPLN2, HARS1, HARS2, HBA1, HBB, HBD, HBS1L, HCFC1, HDAC11, HDAC6, HDGFL3, HDLBP, HEBP2, HECTD4, HECW2, HEPACAM, HERC1, HEXB, HIBCH, HID1, HINT2, HIP1, HIP1R, HK1, HMGB1, HMGCS1, HMGN2, HMGN4, HMOX2, HNRNPA0, HNRNPA1, HNRNPA2B1
Column: 12311_2025_1880_MOESM1_ESM.pdf-168-Gene_name

Genes (44): HNRNPAB, HNRNPC, HNRNPDL, HNRNPH1, HNRNPH3, HNRNPL, HNRNPLL, HNRNPR, HNRNPU, HNRNPUL1, HOMER1, HOMER3, HP, HP1BP3, HPCA, HPCAL4, HPRT1, HPX, HRG, HSD11B1, HSD17B10, HSD17B11, HSD17B12, HSD17B4, HSD17B8, HSDL2, HSP90AA1, HSP90AB1, HSP90B1, HSPA12A, HSPA13, HSPA2, HSPA4, HSPA4L, HSPA5, HSPA6, HSPA8, HSPA9, HSPB1, HSPB8, HSPE1, HSPH1, HTRA1, HTT
Column: 12311_2025_1880_MOESM1_ESM.pdf-169-Gene_name

Genes (34): HUWE1, HYOU1, IARS1, IARS2, IBA57, ICMT, IDE, IDH1, IDH2, IDH3A, IDH3B, IDH3G, IFT27, IGBP1, IGLL5, IGSF21, IGSF8, IGSF9B, IKBKB, IL36G, IL37, ILF2, ILF3, ILK, ILKAP, IMMT, IMPA2, IMPDH2, INA, INO80B, INPP1, INPP4A, INPP5F, INPPL1
Column: 12311_2025_1880_MOESM1_ESM.pdf-170-Gene_name

Genes (43): BLTP1, BTBD8, IPO5, IPO7, IPO9, IQGAP1, IQGAP3, IQSEC1, IQSEC2, IQSEC3, IRF2BP2, ISCA1, IST1, ISYNA1, ITCH, ITGB1, ITGB8, ITM2B, ITPKB, ITPR2, ITSN1, JAK1, KANK1, KANK2, KARS1, KATNAL1, KAZN, KBTBD11, KCNA1, KCNAB1, KCNAB2, KCNC1, KCND3, KCNIP4, KCNK9, KCTD12, KHDRBS1, KIAA0513, KIAA1217, KIF1A, KIF1C, KIF21A, KIF21B
Column: 12311_2025_1880_MOESM1_ESM.pdf-171-Gene_name

Genes (44): KIF2A, KIF3A, KIF3B, KIF5A, KIF5B, KIF5C, KIT, KLC1, KLC2, KLK8, KNDC1, KPNA1, KPNA2, KPNA3, KPNA5, KPNB1, KRAS, KRT1, KRT10, KRT13, KRT14, KRT16, KRT17, KRT2, KRT23, KRT31, KRT4, KRT5, KRT6A, KRT6B, KRT71, KRT77, KRT78, KRT80, KRT82, KTN1, L1CAM, L3HYPDH, LACRT, LACTB, LAMB2, LAMP1, LAMP2, LAMTOR1
Column: 12311_2025_1880_MOESM1_ESM.pdf-172-Gene_name

Genes (44): LANCL1, LAP3, LARP4B, LARS1, LARS2, LASP1, LCN1, LDHA, LDHB, LETM1, LETMD1, LGALS1, LGALS3BP, LGALS7, LGALSL, LGI1, LIMA1, LIMCH1, LIMK1, LIMS1, LIN7A, LLGL1, LMAN1, LMAN2, LMCD1, LMF2, LMNA, LMNB1, LMNB2, LNPEP, LONP1, LONRF2, LPP, LRBA, LRCH3, LRP1, LRPPRC, LRRC31, LRRC40, LRRC46, LRRC47, LRRC4B, LRRC59, LRRC8A
Column: 12311_2025_1880_MOESM1_ESM.pdf-173-Gene_name

Genes (43): LRSAM1, LSAMP, LSM4, LSM6, LSM7, LTA4H, LTF, LYPLA1, LYPLA2, LYPLAL1, LYSMD2, LYZ, LZTFL1, MAB21L2, MACF1, MADD, MAG, MAGED2, MAGI2, MAGOH, MAIP1, MAL2, MAOA, MAOB, MAP1A, MAP1B, MAP1LC3A, MAP1S, MAP2, MAP2K1, MAP2K2, MAP2K4, MAP2K6, MAP3K5, MAP4, MAP4K2, MAP4K3, MAP6, MAP7D1, MAPK1, MAPK13, MAPK3, TRAPPC14
Column: 12311_2025_1880_MOESM1_ESM.pdf-174-Gene_name

Genes (43): MAPK8IP3, MAPKAP1, MAPRE2, MAPRE3, MAPT, MARCKS, MARCKSL1, MARK1, MARK2, MATR3, MBOAT7, MBP, MCAT, MCCC1, MCCC2, MCEE, MCF2L, MCTP1, MCTS1, MDH1, MDH2, ME2, ME3, MECP2, METAP1, MFN1, MFN2, MGMT, MGST3, MICAL3, MICU3, MIGA1, MKRN2, MLF1, MLYCD, MMAA, MMS19, MMUT, MOB2, MOBP, MOCS1, MTARC1, MTARC2
Column: 12311_2025_1880_MOESM1_ESM.pdf-175-Gene_name

Genes (43): MCAT, MOCS2, MOG, MOGS, MON2, MPHOSPH9, MPI, MPP1, MPP2, MPRIP, MRAS, MRM3, MROH1, MRPL1, MRPL12, MRPL19, MRPL43, MRPL44, MRPL53, MRPS16, MRPS23, MRPS27, MRPS31, MRPS5, MRPS6, MRRF, MSN, MSRA, MTCH1, MTCL1, MTDH, MTHFD1, MTHFD1L, MTMR10, MTMR9, MTR, MTREX, MTSS1, MTSS2, MTURN, MTX2, MVD, PALS1
Column: 12311_2025_1880_MOESM1_ESM.pdf-176-Gene_name

Genes (44): MVP, MYBPC2, MYCBP, MYCBP2, MYH10, MYH14, MYH9, MYL6, MYL6B, MYO18A, MYO1C, MYO1D, MYO5A, MYO6, MYOF, NAA11, NAA15, NAA35, NACA2, NAMPT, NANS, NAP1L1, NAPA, NAPB, NAPG, NARS1, NASP, NAT14, NAV1, NAXD, NAXE, NBAS, NBEA, NCAM1, NCAM2, NCAN, NCBP2, NCDN, NCEH1, NCK2, NCKAP1L, NCOA7, NDRG2, NDRG3
Column: 12311_2025_1880_MOESM1_ESM.pdf-177-Gene_name

Genes (44): COXFA4, NDRG4, NDUFA10, NDUFA12, NDUFA13, NDUFA2, NDUFA3, NDUFA5, NDUFA6, NDUFA7, NDUFAF7, NDUFB10, NDUFB11, NDUFB3, NDUFB4, NDUFB6, NDUFB9, NDUFC2, NDUFS1, NDUFS2, NDUFS3, NDUFS4, NDUFS6, NDUFS7, NDUFV1, NDUFV2, NECAP1, NEDD4L, NEFH, NEFL, NEFM, NEGR1, NEK7, NEMF, NENF, NEO1, NF1, NFASC, NFKB1, NFU1, NHP2, NIPSNAP2, NIT2, NKIRAS1
Column: 12311_2025_1880_MOESM1_ESM.pdf-178-Gene_name

Genes (44): NKIRAS2, NLGN4Y, NMD3, NME1, NMT2, NOMO2, NONO, NOS1, NOVA2, NPEPL1, NPM1, NQO1, NR1D1, NRBP2, NRCAM, NRXN1, NRXN2, NRXN3, NSF, NSFL1C, NT5E, NTM, NTPCR, NUBP1, NUBPL, NUCB2, NUCKS1, NUDC, NUDT16L1, NUDT21, NUDT5, NUMA1, NUMB, NUP205, NUP210, NUP43, NUP54, NUP88, NUP93, NUTF2, NXF1, NXPH3, NXPH4, OAS3
Column: 12311_2025_1880_MOESM1_ESM.pdf-179-Gene_name

Genes (43): OCIAD1, OCRL, OGA, OGDHL, OGT, OLA1, OLFM1, OLFM3, OMG, OPA1, OPCML, OPHN1, OPLAH, OPTN, OSBPL11, OSBPL2, OSBPL9, OSTF1, OTUB1, OTUD7B, OXCT1, OXR1, OXSR1, P4HB, PA2G4, PABPC4, PACS1, PACS2, PACSIN1, PACSIN2, PADI2, PAFAH1B1, PAFAH1B3, PAICS, PAK1, PAK2, PALM, PANK4, PARK7, PARP1, PARVA, PATJ, PATL1
Column: 12311_2025_1880_MOESM1_ESM.pdf-180-Gene_name

Genes (44): PAXX, PBXIP1, PC, PCBD2, PCBP1, PCBP2, PCBP3, PCCA, PCCB, PCDH1, PCDHGB6, PCDHGC3, PCK2, PCLO, PCMT1, PCNA, PCNP, PCNX4, PCP4L1, PCYOX1, PCYT2, PDAP1, PDCD10, PDCD4, PDCD6IP, PDE12, PDE1A, PDHA1, PDHB, PDHX, PDIA3, PDIA4, PDIA5, PDIA6, PDK3, PDLIM1, PDLIM5, PDP1, PDPK1, PDPR, PDS5A, PDS5B, PDXP, PEA15
Column: 12311_2025_1880_MOESM1_ESM.pdf-181-Gene_name

Genes (44): PEBP1, PECR, PELI2, PEX14, PEX19, PFDN1, PFDN5, PFDN6, PFKFB2, PFKL, PFKM, PFKP, PFN1, PFN2, PGAM1, PGAM5, PGAP1, PGD, PGGT1B, PGK1, PGLS, PGM1, PGM2L1, PGM3, PGRMC1, PHAX, PHB1, PHF1, PHF24, PHGDH, PHKA1, PHKB, PHLDA1, PHLDB1, PHPT1, PHYHIP, PHYHIPL, PI4KA, PI4KB, PICALM, PICK1, PIGR, PIGT, PIH1D1
Column: 12311_2025_1880_MOESM1_ESM.pdf-182-Gene_name

Genes (43): PIK3C2A, PIK3CA, PIK3R2, PIK3R4, PIN1, PIP, PIP4K2A, PIP4K2C, PIP5K1C, PIPOX, PITHD1, PITPNA, PITPNC1, PITPNM1, PITPNM3, PKM, PKP1, PKP4, PLA2G4D, PLAA, PLBD2, PLCB3, PLCB4, PLCD1, PLCD3, PLCH2, PLCL1, PLCL2, PLD2, PLD3, PLEKHA5, PLEKHD1, PLEKHH3, PLEKHM2, PLG, PLP1, PLPP3, PLSCR4, PLXNA1, PLXNA4, PLXNB2, PLXNC1, PMP2
Column: 12311_2025_1880_MOESM1_ESM.pdf-183-Gene_name

Genes (44): PMPCA, PMVK, PNP, PNPLA8, PNPT1, POF1B, POLB, POLR2B, POR, PPA1, PPA2, PPCS, PPFIA1, PPFIA3, PPIA, PPIB, PPID, PPIF, PPIH, PPIL1, PPM1H, PPME1, PPP1CA, PPP1R12C, PPP1R9B, PPP2CA, PPP2R1A, PPP2R2A, PPP2R5B, PPP2R5D, PPP3CA, PPP3CB, PPP3CC, PPP5C, PPT1, PRDX2, PRDX3, PRDX4, PRDX5, PRDX6, PREPL, PREX1, PREX2, PRKACA
Column: 12311_2025_1880_MOESM1_ESM.pdf-184-Gene_name

Genes (44): PRKACB, PRKAG1, PRKAG2, PRKAR1A, PRKAR2A, PRKAR2B, PRKCA, PRKCB, PRKCD, PRKCE, PRKCG, PRKCQ, PRKG1, PRKRA, PRMT1, PRMT5, PRP4K, PRPF31, PRPF40A, PRPF6, PRPF8, PRPS1, PRPSAP1, PRPSAP2, PRTFDC1, PRUNE1, PRXL2A, PSAP, PSAPL1, PSD2, PSD3, PSIP1, PSMA1, PSMA2, PSMA3, PSMA4, PSMA5, PSMA6, PSMA7, PSMB2, PSMB3, PSMB4, PSMB5, PSMB6
Column: 12311_2025_1880_MOESM1_ESM.pdf-185-Gene_name

Genes (44): PSMB7, PSMB8, PSMB9, PSMC1, PSMC2, PSMC3, PSMC4, PSMC5, PSMC6, PSMD1, PSMD10, PSMD11, PSMD12, PSMD14, PSMD2, PSMD3, PSMD5, PSMD7, PSMD8, PSME2, PTBP1, PTBP2, PTEN, PTGES2, PTGES3, PTGR1, PTGR2, PTK2B, PTMS, PTP4A2, PTPMT1, PTPN1, PTPN11, PTPN23, PTPN9, PTPRA, PTPRD, PTPRE, PTPRG, PTPRS, PUF60, PUM1, PURA, PURB
Column: 12311_2025_1880_MOESM1_ESM.pdf-186-Gene_name

Genes (43): PURG, PXK, PXN, PYCR1, PYGB, PYGM, QDPR, QRSL1, RAB10, RAB11A, RAB12, RAB14, RAB18, RAB1A, RAB23, RAB24, RAB27A, RAB28, RAB29, RAB2B, RAB30, RAB31, RAB33A, RAB33B, RAB35, RAB39B, RAB3A, RAB3C, RAB3GAP2, RAB3IP, RAB4A, RAB4B, RAB5A, RAB5B, RAB5C, RAB6B, RAB7A, RAB8A, RAB9A, RABGAP1, RABGAP1L, RABGEF1, RABGGTA
Column: 12311_2025_1880_MOESM1_ESM.pdf-187-Gene_name

Genes (44): RABIF, RABL3, RAC1, RACK1, RAD1, RAD21, RAD23A, RAD23B, RALA, RALGAPA1, RALGAPB, RAN, RANBP1, RANBP2, RANBP6, RANBP9, RAP1B, RAP1GAP, RAP1GAP2, RAP1GDS1, RAP2A, RAPGEF4, RARS1, RASA3, RASGRF1, RBBP5, RBBP7, RBFOX3, RBM14, RBM39, RBMXL1, RCN1, RDH11, RECQL, REELD1, REEP5, RELCH, REPS1, REPS2, REXO2, RFTN2, RGS17, RHEB, RHOC
Column: 12311_2025_1880_MOESM1_ESM.pdf-188-Gene_name

Genes (44): RHOT1, RHOT2, RIC8A, RICTOR, RIDA, RIMS1, RMDN3, RND2, RNF123, RNF20, RNF40, RNH1, RNMT, RO60, ROCK1, ROCK2, ROGDI, RP2, RPA1, RPA2, RPAP3, RPH3A, RPL10A, RPL11, RPL12, RPL13, RPL13A, RPL14, RPL15, RPL17, RPL18, RPL18A, RPL19, RPL21, RPL22, RPL23, RPL23A, RPL24, RPL27, RPL28, RPL29, RPL3, RPL30, RPL31
Column: 12311_2025_1880_MOESM1_ESM.pdf-189-Gene_name

Genes (44): RPL34, RPL35, RPL36, RPL38, RPL4, RPL5, RPL6, RPL7, RPL7A, RPL8, RPL9, RPN1, RPN2, RPP30, RPRD1B, RPS10, RPS11, RPS13, RPS14, RPS16, RPS18, RPS19, RPS2, RPS20, RPS21, RPS23, RPS25, RPS26, RPS28, RPS3, RPS3A, RPS4X, RPS5, RPS6KA1, RPS6KA2, RPS6KA3, RPS7, RPS8, RPS9, RPSA, RPTOR, RRAGC, RRAS2, RRBP1
Column: 12311_2025_1880_MOESM1_ESM.pdf-190-Gene_name

Genes (43): RSL1D1, RSU1, RTCB, RTN1, RTN4, RUFY1, RUFY2, RUFY3, RUVBL1, RUVBL2, RYR2, S100A13, S100A14, S100A4, S100A6, S100A7, S100A8, S100A9, S100P, SACM1L, SAE1, SAFB, SAMM50, SAP18, SAR1A, SARDH, SARM1, SARS2, SBDS, SBF1, SBF2, SBNO1, SCAMP1, SCAMP5, SCCPDH, SCFD1, SCGB1D1, SCGB1D2, SCGB2A2, SCGN, SCIN, SCN1A, SCN2A
Column: 12311_2025_1880_MOESM1_ESM.pdf-191-Gene_name

Genes (43): SCNM1, SCP2, SCPEP1, SCRN1, SDR39U1, SDS, SDSL, SEC14L2, SEC16A, SEC22B, SEC23A, SEC24B, SEC24C, SEC31A, SEC61A1, SEC62, SEH1L, SEL1L, SELENBP1, SELENOH, SEMG1, SEMG2, SEPHS1, SEPSECS, SEPTIN10, SEPTIN11, SEPTIN2, SEPTIN4, SEPTIN5, SEPTIN7, SEPTIN8, SEPTIN9, SERPINA12, SERPINB1, SERPINB12, SERPINB13, SERPINB3, SERPINB4, SERPINB7, SERPINE2, SERPINF1, SESN1, SESTD1
Column: 12311_2025_1880_MOESM1_ESM.pdf-192-Gene_name

Genes (44): SETD7, SF3A3, SF3B3, SFN, SFXN3, SGCD, SGIP1, SGSM1, SGTA, SH3BGRL, SH3BGRL2, SH3BGRL3, SH3GL1, SH3GL2, SH3GL3, SH3GLB1, SH3GLB2, SHANK1, SHANK2, SHF, SHFL, SHISA6, SHMT2, SHTN1, SIPA1L3, SIRPA, SIRT2, SKAP2, SKIC2, SKP1, SLC12A2, SLC12A4, SLC12A5, SLC12A6, SLC12A9, SLC1A3, SLC20A2, SLC25A11, SLC25A12, SLC25A20, SLC25A22, SLC25A23, SLC25A3, SLC25A4
Column: 12311_2025_1880_MOESM1_ESM.pdf-193-Gene_name

Genes (44): NHERF1, SLC25A42, SLC25A5, SLC25A6, SLC27A1, SLC30A9, SLC39A10, SLC3A2, SLC43A2, SLC4A1, SLC4A10, SLC4A4, SLC6A11, SLC8A1, SLC8A2, SLIRP, SLITRK2, SLK, SLMAP, SMAD4, SMARCA1, SMARCC2, SMC1A, SMC3, SMCHD1, SMCR8, SMS, SMU1, SNAP25, SNAP29, SNAP91, SNCA, SNCB, SNCG, SND1, SNRNP200, SNRPA, SNRPB, SNRPB2, SNRPC, SNRPD2, SNRPD3, SNRPE, SNTA1
Column: 12311_2025_1880_MOESM1_ESM.pdf-194-Gene_name

Genes (44): MTCL2, MTCL3, SNTB1, SNTB2, SNX1, SNX12, SNX15, SNX18, SNX2, SNX27, SNX3, SNX5, SNX6, SOD2, SORBS1, SORBS2, SORCS2, SORD, SPAG1, SPART, SPATA20, SPRR3, SPTA1, SPTB, SPTBN1, SPTBN4, SRC, SRCIN1, SRGAP1, SRGAP2, SRGAP3, SRI, SRP14, SRP54, SRP72, SRP9, SRPK2, SRPRA, SRPRB, SRSF1, SRSF11, SRSF3, SRSF4, SRSF8
Column: 12311_2025_1880_MOESM1_ESM.pdf-195-Gene_name

Genes (44): SSB, SSBP1, ST13, STAG1, STAM, STAM2, STAMBP, STARD10, STAT1, STAT3, STAU1, STAU2, STIP1, STK33, STK39, STMN1, STMN3, STOM, STON2, STRAP, STRBP, STRIP1, STRN3, STT3A, STUB1, STX12, STX17, STX1A, STX1B, STX5, STX7, STXBP1, STXBP3, STXBP5, SUCLA2, SUCLG1, SUCLG2, SULT4A1, SUMO3, SUN1, SV2A, SV2B, SVIP, SYN1
Column: 12311_2025_1880_MOESM1_ESM.pdf-196-Gene_name

Genes (44): SYN2, SYN3, SYNCRIP, SYNGAP1, SYNJ1, SYNPO2, SYP, SYT12, SYT2, SYT3, SYT7, TAB1, TAB3, TACO1, TAGLN, TAGLN2, TAGLN3, TALDO1, TANC2, TAOK1, TARBP1, TARDBP, TARS1, TBC1D15, TBC1D17, TBC1D9, TBC1D9B, TBCA, TBCB, TBCD, TBCE, TBCEL, TBL2, TCAF1, TCEA1, TCEAL2, TCEAL5, TCERG1, TCOF1, TECPR2, TFAM, TFAP2D, TFCP2, TFE3
Column: 12311_2025_1880_MOESM1_ESM.pdf-197-Gene_name

Genes (44): CNOT12, TFG, TGM1, TGM3, TGM5, THNSL1, THOC3, THUMPD1, THUMPD3, THY1, THYN1, TIAM1, TIMM13, TIMM44, TIMM8A, TIMM9, TIPRL, TJP1, TJP2, TKT, TLN1, TLN2, TMA7, TMED4, TMED8, TMEM109, TMEM135, TMEM163, TMEM192, TMEM33, TMEM94, TMOD1, TMOD2, TMOD3, TMX2, TMX3, TNPO1, TNPO2, TNR, TNS3, TOLLIP, TOM1L2, TOMM40, TOMM70
Column: 12311_2025_1880_MOESM1_ESM.pdf-198-Gene_name

Genes (44): TOP1, TOR1AIP1, TP53I11, TP53RK, TPD52, TPD52L2, TPM1, TPM3, TPM4, TPP2, TPPP, TPPP3, TPR, TPRG1L, TRA2B, TRAF3, TRAP1, TRAPPC10, TRAPPC11, TRAPPC12, TRAPPC13, TRAPPC4, TRAPPC6B, TRAPPC9, TRIM2, TRIM25, TRIM28, TRIM3, TRIM32, TRIM67, TRIM72, TRIM9, TRIO, TRIR, TRMT10C, TRMU, TRNT1, TRPC3, TRPM3, TRPS1, TSC1, TSC2, TSC22D4, TSFM
Column: 12311_2025_1880_MOESM1_ESM.pdf-199-Gene_name

Genes (44): GFUS, SKIC3, TSNAX, TTC1, TTC7B, TTC9, TTC9B, TTI2, TUBA1A, TUBA4A, TUBA8, TUBAL3, TUBB, TUBB2A, TUBB2B, TUBB3, TUBB4A, TUBB4B, TUBB6, TUBB8, TUBGCP2, TUFM, TUSC2, TWF1, TXLNG, TXN, TXNDC12, TXNDC17, TXNDC5, TXNDC9, TXNL1, TXNRD1, TXNRD2, U2AF1, U2AF2, U2SURP, UBA1, UBA2, UBA3, UBA52, UBA6, UBAP2L, UBE2F, UBE2K
Column: 12311_2025_1880_MOESM1_ESM.pdf-200-Gene_name

Paper: PMC12334520 (part 1 of 2)
